Paper: PMC4914315 (part 1 of 2)
Source: Rummagene, which extracts columns of genes from supplementary tables. Genes are given as human symbols even where the study used another organism, and not in the table's order.

Column: oncotarget-07-12693-s002.xls-MKN45-Unnamed_12
Caption: we identified 8,256 RNAs that are associated with EZH2 in the three cell lines (**Supplementary Table 2**)
Genes (299): ZNF529 LRRC37A3 ERCC4 COBLL1 MAMDC2 SAP30BP ARIH2 TMEM198 THEM6 MYCBP2 ZNF593 MAPKBP1 FBXW9 TP73 RPL23A ATOSA POLR1H SLC25A19 FBH1 CCAR2 WARS2 PRDM2 NAPA TXNL4B ZNF57 INO80 UBQLN1 EXO5 DNMBP MORC2 PPP1R12A NEK6 HOXC11 GABARAPL1 CCSAP SKIC8 TMEM44 TRAF4 RUMY1 SGO1 SH2B1 SNX10 NEK8 PPA1 INTS3 WDFY3 KMT2E IWS1 CRTC3 DIPK1B DEPDC1 ERMAP ZNFX1 SMIM15 SNURF POU5F1B SRI CALM3 ASRGL1 NFE2L2 IER2 BCAN CCNQ BRD3 PPP1R14B C14orf93 NR6A1 TIMCC DIS3L TMCO1 CYP1B1 RAB6A CCDC88A SYT15 SLC30A4 C6orf47 RHBDD3 ACSL3 UTRN SUN2 ZMYM4 OSGEP PRMT2IP RAI14 TEX261 SRCAP ZSWIM4 TMC5 PXN NPRL3 MED8 GAREM1 EMP2 EHBP1 RMI2 SLC25A39 NCBP2 RNF14 SGSM2 GALNT2 KDM8 LIAT1 RUSF1 KLC1 ACBD3 CCDC102B MLLT6 RITA1 NPNT ARHGAP5 MYO18B MTHFD1 KLHL5 TMOD3 SUGP2 FAM151B RPS29 ANKRD40 GNA11 CPNE8 NDUFS7 CRAMP1 FKBP4 SLC35G2 ANKRD11 MAFG IL20RB TRAPPC8 TRIM41 EDIL3 PPP1R35 S100A6 ACTN4 KANSL1L RIPOR1 TANGO2 PITPNA WNT5A SYMPK CIRBP ZBTB46 CDK14 NAV2 NFE2L1 CCDC93 LARP7 ZNF800 HNRNPK MIER2 EPHA2 TPM1 CAST INCA1 DYNC1H1 MTX1 RNF138 CAMTA2 ADRM1 FAM53C NOL10 OPA1 MAP2K7 STX17 EP400 TASOR2 RPS6KB2 TIRAP KIF27 EPB41L4A MOV10 PRSS8 PDPK1 KPNB1 TTC39C NAB1 GINS4 RGP1 ACOT6 ARHGAP27 RAB1B GSPT1 CEP250 VPS52 DMXL2 SZT2 RYR3 TADA2A TMLHE PANK2 EID2B SEC61G ENOSF1 MLEC NCBP1 MAN2A2 EXOSC10 FMNL1 NUP214 C1RL ZNF574 NFATC2IP BACE2 MEIS1 CHTOP EPC1 PRKAR2A ATL3 ZNF558 LMLN HM13 SNF8 SIM2 PHLPP2 HGS HSPA14 UCK2 CDC42BPA DCUN1D2 SORBS3 COQ10A RNF130 CFAP20 RNF185 USP45 FDPS SUV39H1 MST1R GOLM2 HSD17B10 PABPC4 CUX1 SNAP23 HLTF HPD RUMY2 PPFIA1 BRD2 ASB6 TNRC18 GNAS AKAP13 FUS UBE2Q1 ASB1 ATP2A1 PRSS23 SIPA1L1 MVB12A SERTAD3 TSNAX GPATCH2L MAP1S LSS MBNL1 SMAD1 MDC1 CCNF MANEAL SLC6A17 EEF2K FBXL19 TEAD2 TDRKH SLC35E2B MNT THBS3 EPB41L5 MID1IP1 ZNF304 RELCH NPEPPS NDP ING5 MBP TCF7L2 RASSF8 ENHO CEP164 NSD3 ADAMTSL5 NUCB1 FOXP4 CEP170 ATAD5 ALPK2 DYRK2 ERO1A SYNM CLSPN GRTP1 SLC30A5 CLSTN3 SNRK BCAS3 SLC46A1 RNF26 DCST1 UBTF FARP1

Column: oncotarget-07-12693-s002.xls-AGS-Ensembl_ID
Caption: we identified 8,256 RNAs that are associated with EZH2 in the three cell lines (**Supplementary Table 2**)
Genes (1215): CRIM1 TSGA10 CPNE7 TENT5A MAP3K7CL PIGY FBXO8 SERAC1 ZNF510 TFAP4 RTKN NDUFB2 TRUB1 ARID4B UCK1 FAM3C AAGAB SNX6 ARG2 TMEM50B CLK4 RNF150 SDF2 CCDC134 MRPL27 KDM8 AMACR EFCAB7 REC8 NMI MKS1 TMEM144 VPS41 SLC9D1 MUTYH TMEM167B FHIT TAF6L CD58 SIRAL2 CPOX KAT5 FBXO9 SH3YL1 ATP6V1D VMA12 PABPC1L ALDH18A1 HIBADH TMEM14A ALG9 PLBD1 HIVEP2 CPT1B UQCC2 AAMDC IMMT BMP2K PLGRKT SFXN2 SEC23IP NDUFC2-KCTD14 IFI27L1 ABCA4 KIAA0753 MAPDA HMGCL DEMA1 IFT38 RPE LSM8 DHRS1 LMO1 CALML4 GBE1 SLX4IP MTNAP1 IMPACT LTBP1 RMC1 PEX2 FRMD4B UFSP2 COPZ2 AKAP10 RUBCN GYG1 SLC9A6 MAMDC4 CACHD1 VWDE MTFR2 MMP17 GEM IGF2BP3 MITF AVEN LIPH ATL3 SLC26A6 YARS1 MRPL15 RNF185 RPS11 SGMS1 C5orf24 ZSCAN5A C2orf92 MKLN1 ERG ZNF383 NSUN3 LTBR DTD1 IMMP2L TCFL5 SH3RF1 TAB1 KMT5A RYK TMEM11 ZNF607 COX10 UTP6 TMEM237 TWNK SH3BP4 EPHX1 GPBP1L1 ELOVL7 TMUB1 EXTL2 TNC DNPEP GLRX3 SLC25A16 PPP2CA TAFAZZIN DDX23 CHD2 ZNF808 DMC1 WDR54 TMC7 ASB9 ARHGEF19 IFI27L2 DCAF4 NECAP2 TWSG1 SLC25A30 IL15RA PARN ATG4D ZFP62 GSDMD PLEKHA3 B3GALT9 PGS1 SEC61A2 RAVER2 FRS2 HPF1 FAF1 CLMN SPCS2 CTSF ST6GAL1 PTRH2 TMEM230 DOCK2 PIR UBE2Q1 MEX3C ULK3 RTN4IP1 ABRACL RND3 NEK7 CMTM1 ZNF525 DBR1 AKR1C4 ZNF282 VAMP1 VEGFA PEF1 POLR3G KLHL2 ANKHD1 RANGRF ST7 ZNF613 AASDH MRAS RPL38 BPNT1 BRCA1 PPFIBP2 TMEM52 MRPS18C RLIG1 ZNF155 USP2 SEPTIN4 HTRA2 LGMN EXT2 ATG10 MVD NTF4 PHYH CLSTN3 GAGE2A ITGA1 BRCA2 NINL LZTFL1 MTFMT LOC730098 RAMACL SYBU SPC25 ZNF264 SLC7A11 SPHK1 KCTD2 EAF1 NRDE2 WDFY1 NPIPA5 CSGALNACT1 SUV39H2 DNAJC25 NCOA5 HSF2 TRNP1 CEBPG THAP6 TAF5L MFAP3L ZNF121 RBM7 OVCA2 ZNF319 PLEKHA6 ZNF519 DUSP5 ZNF354A DENND2B NR1I3 ZNF227 NRTN ZSWIM7 MED8 ZNF394 ZNF395 LARP4B COQ2 FZD3 ETV6 TMEM67 PMS2 SLC33A2 SNAPC2 SRSF7 COPS5 PSTK GPR37 PSMB8 DGKH C3orf62 DRAM2 TPST2 INPP5F UNG TESC DCUN1D1 COQ5 RNF41 SLC22A5 GARS1 CSAD HYAL2 OSCP1 SNF8 TSEN54 TBC1D19 LGALSL LAT2 ANKS1B MPPE1 FSD1L TMCO6 VTI1A QRICH2 USP40 MLH3 BRICD5 POLR1C GSTA4 GDPD1 ZNF182 PASK LAGE3 AIG1 GKAP1 LNPK CEP152 ARAP2 PLA2G12A ZNF114 ALG10 PARP6 BCL2L2-PABPN1 ASMTL SULT1A1 LRIG2 HNRNPA1L3 KAT6A TXNDC15 HAUS2 RBM4B ZBTB43 SNX21 POP1 IPO11 LRRC14 SP4 SCN1B TMF1 RTRAF CRMP1 SCHIP1 PARD3 KIF17 FAM216A GANC VIT TMEM52B MED12 MORN2 DNAJC16 KIF9 LMTK1 MCEE C6orf89 MAP3K11 NHSL1 TRMT13 TROAP ZNF83 SYNE2 PIP4P1 HK1 LENG8 ISG20 AMT NIP7 NME1-NME2 MSH5 CEP95 TXNRD3 BMP6 ZKSCAN5 FBXL2 SLC39A11 ELOF1 ZNF782 EPB41L4A NENF CSTF3 APPBP2 ARHGAP42 LRRC51 TSSC4 DFFB PNO1 THG1L LATS2 SNX10 CABLES1 TMTC1 BTN3A1 BHLHE41 ZFYVE27 TRAF6 IL1RAP DEDD2 ATAD2B GABPB1 PPM1N GPCPD1 MPC1 ZNF276 NOP56 WASHC3 GPR143 TMT1A ERN1 BABAM2 HINFP PDK2 HSD17B8 DERA ANAPC10 HES4 EPB41 DRC3 KLHL20 RAC3 ATP10D TBCCD1 FAM13C ID1 FKBP9 RGL2 EPCAM C1orf122 CTPS1 HUS1 ZNF597 RPP38 GABRE RNASET2 INTS14 ARMC1 IFT20 UBR1 SPTLC3 MED28 CCDC12 TZMP1 GDPGP1 DYRK1B DCAF17 DPEP1 LRRC8B C2orf42 OBSL1 RNF207 PIGH PGM2L1 SYNGAP1 YBX3 ZNF232 DBNDD2 TAOK3 ZFP41 SIRT3 UBE2E2 ATG4C HERPUD2 APBB1 ZNF274 SYPL1 ZNF416 STK39 ABHD17B RAMAC ZNF266 INAFM2 SFXN1 MEGF6 RASA3 UQCR10 ZNF527 MRPS24 FBXW5 METTL8 SESN3 NTN4 LMO4 GLE1 TMEM139 PMPCA ZZEF1 NAIP CYP20A1 SPECC1L FUT8 FARS2 TOGARAM2 FMNL1 PTBP3 CIMAP1C CPQ PTRH1 BEND6 CYP1A1 ADAM12 CFAP68 AGFG2 FBLN2 TAPT1 HYKK MATK CCDC24 DNAAF10 OSGEPL1 MAP3K13 C21orf91 GNPTG RGS20 TAF8 FGGY HHIPL2 FAM185A GPATCH1 ERCC6 RHBDD1 ESAM CCDC18 TXNDC11 CLEC2D ASPSCR1 TMEM260 ALG10B QTMAN GTF2E2 MTHFSD C4A COMMD10 PTPRH NUDT9 BAZ2B ALG5 ANXA9 SNUPN GGPS1 RERE LMCD1 CLMP ZC4H2 ERAP2 MRPL1 RRP8 CRELD2 PLSCR1 ATRAID RUFY3 FOXQ1 TNS2 ZNF713 ATR PAAF1 ALG2 SPATA7 ARHGEF2 GADD45A CADM1 PLXNB3 EML3 MRPL39 CEP76 SFXN3 PPP3CC CARD8 POLE4 ZSWIM9 DCAF11 NUDT22 TEFM PABPC3 KCTD9 NFKBIB EFEMP2 RCN3 ZNF551 IKZF4 MPHOSPH6 ING5 TSPAN31 MRPL24 RETREG1 CRY2 SLC9A5 CHST15 SMIM14 GSTCD IMPA1 C1QTNF3 MAPK8IP3 DTNBP1 ZNF573 SLC66A2 C2CD5 MSANTD3 ZNF7 DTNB ZNF678 NICOL1 AMOTL1 RAB20 MRPL55 PRPF6 DIXDC1 NPIPA9 SDHAF3 CHURC1 POLR2J2 HNRNPH2 POLE2 PRKD1 UCHL3 ANO10 LRRC8D TSC22D3 CZIB ARHGAP6 GCNT1 KAT2B LIG1 NBPF3 FAM111A RFX3 METTL22 MTIF3 NICN1 NAA40 SMIM30 ANKRD18A WASHC5 LRP5 SIRAL1 GOT1 PPCDC NTAN1 ELP1 ZNF556 PACSIN2 CDK3 FOXP1 XIAP POGLUT1 NSUN4 STX12 BLOC1S5 NR2F1 MRRF ELOB STAT5B EBPL MYB H2BC1 KAT14 DIS3L CFAP126 SPART EFNA5 PIEZO1 NDUFAF4 AMDHD1 INPP5K SPRY1 NEK10 ABCC10 SMYD5 CHD6 STARD10 EFCAB11 FGF12 ZNF737 PLK3 CDADC1 RSBN1 TMEM216 ESD LDB1 D2HGDH RNF5 HEBP1 NECAP1 TMEM160 ZCCHC8 FGFBP1 RABAC1 WAC PDHX OTUD7A C14orf119 PNRC2 MPND FAM76A ZHX3 WDR53 CAMSAP1 AGAP4 KLHL42 PCOLCE2 ENDOV DNAJB1 GRPEL1 HNMT LETM2 IFT27 REV3L AGA SIPA1L3 BDH1 RHOT1 STX4 PANX1 TRPT1 L3HYPDH NDUFAF5 GULP1 APOD HEXIM2 SKAP2 ING2 AP4S1 NMD3 SLC4A11 RWDD2B DYNLT1 ARL6IP6 CRYL1 PLEKHA1 SUPV3L1 ATG4B RABEP1 ZNF18 CRLS1 POMZP3 AOX1 MREG DNAAF4 ZC3HC1 NHERF4 ARL3 CCDC59 SCAND3 TMEM243 SPATA2L THOC6 NEK11 POLQ CXADR PMF1-BGLAP SUPT3H KSR1 KPNA4 CCDC126 DNAAF3 AGO4 EIF1B KIAA0232 ZNF106 MOAP1 NRG4 VSIR NMT2 AP1AR GDAP1 NUP62CL TBC1D32 PCMTD1 CEP63 TMEM192 PCGF1 MRPS33 ODR4 MYNN CTTNBP2NL MAP2K7 CMAS TERT TOP1MT TWIST2 HDHD2 SLC39A9 SEPTIN2 RNF103-CHMP3 OGFOD2 IGFLR1 MATCAP1 CFAP44 OVGP1 RAB31 SNRK THAP3 GXYLT2 TMEM179B GOLT1B JHY TMEM156 PRR15 SRGAP2C SRI TNFAIP1 SCYL3 FUCA1 DYRK2 TC2N NAPEPLD DTX2 ELL3 CASD1 FAM76B COA5 ARHGDIG DAPK2 PIERCE2 TMT1B SETD4 MRPL17 SMIM10L1 CYB561D2 CTNNBL1 MTMR14 S100A13 ETV5 ANKRD18B RAB3GAP2 SLC20A2 RASGRP3 CHURC1-FNTB WDR73 APOC1 ZNF780A SERPINB6 ZBTB49 WDR27 GFER POLR2F ZNF704 LEPROTL1 NDUFB5 OGG1 ZNF546 NAIF1 ME3 FAM220A EHHADH WDR33 GPATCH4 EGLN1 SRA1 WARS2 FST BANP MTF1 LPCAT2 MKRN1 NFX1 TYMS GPHN AGT ZNF84 CREBRF CRISPLD1 ADCY7 UBP1 LAMTOR2 DGCR6 CYTH3 CCNE2 ARHGEF28 NFKBIZ ABHD18 DDX59 ATP6V1E2 YAF2 MPP3 PPWD1 RAB6B TIMM21 ZNF250 SLC7A6 NFKBIL1 EHF SPINK7 APBB2 LRP8 PACC1 CDH1 ANKRD39 MBOAT1 IRF9 KATNA1 EGLN3 DCAF15 TEX264 MRPL22 DAGLB MFNG DGKZ COA3 ZNF45 ZNF707 HCFC2 TOLLIP STAMBPL1 CMIP SMARCE1 ZNF689 DYNC2LI1 ATP23 SSBP2 FBXO38 C1orf74 PSMG4 PSMC3IP DNTTIP1 TMEM116 TMEM254 NAB1 RPF2 TAF1 BECN1 HACL2 PTBP2 KLHL35 ACTR3B MAL2 NINJ2 RPL22L1 DYRK1A BLZF1 WIPI2 ZNF532 GRTP1 ABLIM2 REXO5 MXD3 TMX4 PCNX1 GOSR1 XAGE2 CRY1 PRKRA RND1 RBM4 ZNF559 SUSD2 NUDT14 BRPF1 GPALPP1 PWWP2A PRKD3 ASIC3 EIF4B CYBRD1 TPST1 ADIRF HADHB STING1 RRP36 URGCP FANCI RBX1 PTP4A1 SPIN3 ATXN3 LMBRD2 RNF215 ARMCX5 CETN2 TLL1 CHN1 KMT5B PIM2 MCM10 MCTS2 DUSP23 UHRF2 C4B MID2 MRPL40 RIT1 SENP5 THYN1 FAABTP NPEPPS ZNF248 UEVLD GLRX2 RAP1GAP DLX4 TK2 NUDT2 DZIP1L TAF4 NR2C1 FLOT1 PIP4P2 XPNPEP3 SDHAF2 LCAT SNRPB DNAL1 ZNF674 SFMBT2 PI4KA PRTFDC1 WIPI1 OLFML1 IKZF5 ZNF124 MGMT SLC35D1 THAP11 ADAT1 ZNF888 TTC13 ST13 OLFM2 CLIP3 HOXA13 FNIP1 CHID1 CENPO ATP5MJ CD19 C3orf52 PTPN13 ZRSR2 ITFG2 PA2G4 SART3 POLL ZNF485 PLEKHG4 PPARA ZNF253 NDUFAF7 CASP10 NAP1L5 TRIM36 RIOX1 FAM20C SAT2 ANKRD36B DENND3 C8orf76 TCTN1 GFPT2 MLH1 RELT NOCT HSBP1L1 GRIK2 PSCA CCND2 ATG4A VCPKMT MYH10 CSRP2 SDAD1 GNL1 TFB2M OARD1 GEMIN6 EMC6 CDC26 POMT2 ERMAP ATAD3B MTMR11 SIPA1L2 DNAJC11 FASTKD3 GTF2IRD2 PCNT SPCS1 NEDD4L ALYREF PHF11 HOXB6 HABP4 ERAL1 YIPF1 AP4M1 GAB1 PXK CEP20 BOD1 NOAZFP BTRC EXOC6 SLC25A46 PDE8A ZNF776 RAB24 DDC S100A3 TRPC1 RNF217 GPHRB AKAP17A ZNF684 P3H3 OSBPL10 UTP15 A2M DEAF1 DPM3 PXDC1 CRACDL TNRC6C RYR2 ERBB4 COPS4 BPHL MANBAL TMEM18 ARMCX6 SMYD3 PIWIL4 MRPS7 AADAT SRRD SCMH1 ARSG KNL1 UTRN CLTCL1 BORCS5 KHDRBS3 YRDC GAD1 E2F7 PRDM11 DPH3 AHCYL2 MCM3AP IDH2 ZNF37A RAD52 PPP1R37 OSBPL7 SPIRE1 NAAA MAP4K3 KANSL1 EIF2AK3 PPP1R13B ALDOC PLA2G4B SFXN4 ACTR3C CCP110 TRIML2 GMFB BRMS1L ZNF236 ZNF778 PTER CAD GARNL3 GEMIN2 KATNBL1 INVS HFE ZNF268 TMED7-TICAM2 NOC4L MRPL35 ZNF717 RAD51B CLK1 SIAH1 GLB1L TSEN2 DRC4 MCCC1 TMCC1 ATF3 GTF2E1 CYB5A DICER1 RNF212 CDKN2AIP SRBD1 BRIP1 CCSER1 HAGH CCDC9 DENND2C MCTS1 SMAGP MRPS31 ZDHHC14 MAPK12 COMMD3 TCEA1 TGFB2 HSPBAP1 TMEM258 ADPRHL1 TTF1 PITPNM2 MAP3K4 SCAI GCH1 ETV1 NAT1 PCNX2 SARM1 KIF16B PRKRIP1 SETBP1 TMTC4 NPIPA1 ZNF761 FBXO42 MPZL2 APOBEC3F ENOSF1 ZNF664 SACM1L ZBTB48 MVP TMEM50A

Column: oncotarget-07-12693-s002.xls-AGS-Gene_Name
Caption: we identified 8,256 RNAs that are associated with EZH2 in the three cell lines (**Supplementary Table 2**)
Genes (1237): BANP RAP1GAP ALG9 ERBB4 SETD4 UCK1 ARHGEF28 SEPTIN4 DIXDC1 TRIML2 COA3 ABCA4 MSANTD3 CDADC1 CD58 DCUN1D1 MRPL15 SCAND3 GLRX2 PRKRIP1 FGFBP1 FAM13C LMTK1 PSTK ISG20 NINJ2 STX12 TRABD2B CZIB NMT2 ALDOC TGFB2 POGLUT1 ZFP41 ING2 RPL22L1 PLXNB3 KIAA0232 LTBR FAM3C RNASET2 COPS5 SP4 RNF215 NFKBIZ CYP20A1 EHF EGLN1 HADHB MED12 RMC1 AMDHD1 AKR1C4 SCN1B GNPTG ERG ZC4H2 TMEM237 IKZF5 UBP1 TAF4 CRMP1 LMCD1 CHURC1-FNTB MYH10 BRPF1 DTNB CMAS CCND2 TWSG1 PHYH FASTKD3 HABP4 TWIST2 DBR1 SYPL1 NDUFC2-KCTD14 AADAT ARL6IP6 MGMT MAP3K7CL TXNDC11 TMC7 PIR ZNF236 RAB3GAP2 KIAA0753 DENND2C MCM3AP RGL2 C1orf74 TSSC4 THAP11 HERPUD2 LGALSL SH3RF1 UTRN NECAP2 PTPN13 ELP1 OSBPL7 C2orf42 SLC9A5 MAPK8IP3 RELT IFT38 DPM3 ATAD3B ZNF559 ZNF737 VMA12 CLMN TAB1 ESAM PTRH1 ZNF573 ZNF45 DFFB UBE2Q1 TMEM18 ZNF607 MFAP3L DYNLT1 DYRK1B PPP1R13B SCYL3 STK39 DERA HSF2 NRG4 ANKHD1 GABPB1 PTP4A1 FAM25C TAPT1 ABHD18 SACM1L CEBPG PIM2 NPEPL1 ERAP2 DBNDD2 RAB6B IDH2 SCHIP1 RASGRP3 POLQ NR2C1 EPB41L4A PNRC2 KCTD2 MVP GAGE2A COX10 ABHD17B PLSCR1 GABRE ELOF1 EMC6 CPOX MUTYH FBXO8 GRIK2 MRRF NBPF9 ACTR3C MAP3K4 ZNF776 CTNNBL1 PCMTD1 CASP10 H2BC1 NAPEPLD TRPC1 FARS2 AP4M1 OLFM2 SLC33A2 EHHADH LIPH GFER ZNF18 TCTN1 MRPL35 ARHGEF19 MAPDA CENPO CYB5A ARHGAP6 SUSD2 H4C1 DUSP23 NEDD4L ZNF354A NHERF4 ZNF274 LRIG2 BTRC ZNF282 LENG8 COA5 DNAJC11 CFAP44 GEM APOD HFE ZZEF1 GARNL3 GLE1 BTN3A1 FBXO42 ANKRD18A DEAF1 DCAF17 SNX10 TMT1B MKS1 NDUFB2 POLE4 RLIG1 NAB1 NDUFB5 PLK3 UFSP2 HEBP1 GDPD1 CYBRD1 ASB9 USP40 GOSR1 NOCT TRIM36 MVD PSCA ZNF678 MRPL17 GOLT1B SLC7A6 TMEM144 CYTH3 SPCS1 TYMS USP2 CACHD1 PIGY PACC1 FAM20C COPZ2 MLH3 TOP1MT SERPINB6 BMP6 DPH3 SLC39A9 MAP4K3 ARID4B C4B ZNF83 BPHL GDAP1 TCEA1 MRPS18C COQ2 NBPF3 FHIT BLOC1S5 GPATCH1 OBSL1 METTL22 PLEKHA3 ANXA9 ZNF383 DDX23 NENF ZNF525 ATP10D TMUB1 TMEM179B AGFG2 NAA40 ZNF613 RPE IKZF4 ZNF717 AP4S1 OTUD7A RFX3 TPST2 AMT PIP4P2 CT45A2 PI4KA CTSF KAT2B DCAF4 ENOSF1 PSMC3IP SLC25A16 TRUB1 CASD1 CYTH2 GAGE2B YBX3 IRF9 C3orf52 MAP3K13 EFNA5 DYRK1A PPP3CC AMACR CSTF3 TRAF6 RPF2 SENP5 BRMS1L TNS2 GCH1 KLHL20 ODR4 RYR2 PDK2 PSMB8 FOXQ1 POLR2J2 DGKH BOD1 RBX1 ASPSCR1 FNTA PARN ZNF268 ADIRF AAGAB DEMA1 CMTM1 LMBRD2 CABLES1 FRMD4B TSEN2 PEF1 NEK10 MLH1 MEX3C RWDD2B STAMBPL1 LATS2 FDX2 TMEM192 ZBTB49 GPR37 SYNGAP1 ZNF780A BAZ2B CFAP68 CPT1B CCDC24 SMYD5 APOBEC3F OARD1 ING5 WAC AKAP17A KLHL2 CREBRF ZNF546 HTRA2 UCHL3 KATNA1 PCNT TFAP4 ZMYND11 NOP56 TRIM59 FST SLC66A2 HHIPL2 SAMD4A MTFMT ZNF227 TCFL5 CETN2 RNF5 CCSER1 GAD1 SLC9A6 MRPL27 CRIM1 KNL1 TERT GYG1 YRDC NUDT9 IFT20 DHRS1 ZNF761 SMIM14 KANSL1 MAP3K11 SLC22A5 SLC9D1 LTBP1 ETV5 SERAC1 MRPS33 DYRK2 ZNF713 NIP7 GBE1 MYB CEP20 URGCP MID2 ZNF556 BRIP1 NICOL1 AHCYL2 AMOTL1 METTL8 ANKRD36B CHID1 OGFOD2 WDR53 MED8 ZRSR2 SIPA1L2 TMEM14A MRPL22 CTTNBP2NL CDH1 POP1 DTX2 UEVLD VEGFA SNRK SDHD PLBD1 TRMT13 NDUFAF5 PPARA CRELD2 STX4 BABAM2 TEFM TAOK3 SRA1 HIBADH RAD51B FBXO38 ARG2 HSBP1L1 ZDHHC14 PTBP2 IMMT WDR27 ATG10 ZNF888 NICN1 SLC39A11 BLZF1 ALG5 UHRF2 SLC25A46 DTNBP1 C14orf119 TNC ERMAP TMX4 MAP2K7 MFNG VTI1A LMO4 ANO10 HEXIM2 ASIC3 ARSG SPTLC3 XIAP AGO4 TOR1AIP2 DAPK2 CCDC18 SIRAL2 CHN1 MPPE1 DDC UBE2E2 RTN4IP1 FAM185A HYKK JHY CSAD DENND2B COMMD3 GTF2IRD2 NME2 DGKZ PPCDC GTF2E2 CIMAP1C PWWP2A GPALPP1 LAT2 TNFAIP1 AKAP10 PMPCA RNF207 TZMP1 HAUS2 MRPS24 CAD CCP110 NDUFAF7 FBXO9 TMEM50B THAP3 PLA2G4B C1orf122 NEK11 RNF103-CHMP3 ZNF684 MPC1 SNUPN RABAC1 THOC6 DRC4 TMEM216 NSUN3 GLB1L EBPL GPBP1L1 UTP6 ZNF778 EIF4B ACTR3B ATP6V1D BPNT1 CLMP SLX4IP NRTN ARHGEF2 KDM8 GPATCH4 ATG4C ABRACL SUV39H2 ATRAID RUBCN SULT1A1 ST6GAL1 DNAJB1 ZNF519 HCFC2 DIS3L GOT1 RAMAC PANX1 STAT5B NMD3 ZNF155 MAMDC4 ZNF782 DMC1 LAGE3 CCDC134 CRACDL SDHAF3 ZSWIM9 CCDC59 ATG4B TAF6L GSDMD PIP4P1 LCAT CFAP126 NUDT14 RAD52 FZD3 TMEM156 ARHGAP11B RANGRF GXYLT2 KAT6A SPRY1 SNURF NTN4 EXOC6 PIWIL4 IFT27 UQCC2 ATP6V1E2 TXNRD3 SLC7A11 PRPF6 KIF16B BRCA1 TSC22D3 PABPC3 ZNF808 FBXL2 PCNX2 GSTA4 GPHN HSD17B8 RCN3 VSIR ADPRHL1 ZNF37A SLC35D1 PRR15 TSEN54 CDC26 CYB561D2 TXNDC15 MYNN THAP6 H3-7 PPFIBP2 TTF1 YAF2 ULK3 SPATA7 IPO11 MKLN1 RSBN1 CHURC1 ALG2 IFI27L1 PPP1R37 INPP5K TK2 VPS41 PLGRKT MTMR11 FAF1 TC2N LRRC8D TMEM260 GULP1 NECAP1 DNAL1 MTFR2 PAGR1 TLL1 AASDH NPEPPS KLHL35 PLEKHA6 LRRC8B HES4 VWDE TPST1 SNAPC2 SLC4A11 BRCA2 FBLN2 SNF8 MANBAL SDF2 PITPNM2 ARHGAP42 OVCA2 MRPL39 POLL HOXB6 LDB1 TROAP ASB3 ADCY7 GRPEL1 ZNF704 KIAA0040 SRRD PGBD3 CLIP3 EAF1 RAC3 AOX1 BMP2K SCMH1 SESN3 CXADR CRY1 KSR1 MTF1 DAGLB ADAT1 C6orf89 LAMTOR2 RGS20 MPHOSPH6 NR1I3 DRAM2 S100A3 CTPS1 ZSWIM7 EGLN3 KLHL42 AVEN ATXN3 CSGALNACT1 MTMR14 WARS2 APOC1 SEC23IP CCDC9 PDHX TMEM52 SSBP2 SEC61A2 C21orf91 POLE2 TBC1D32 EPB41 AP1AR MRPS31 MEGF6 PRKD3 C4A LARP4B ELOB REV3L DRC3 MCEE ALDH18A1 PPWD1 PLEKHG4 PTPRH PNO1 TMED7-TICAM2 SRXN1 RHOT1 IMMP2L SPIRE1 QTMAN PAAF1 MXD3 GOSR2 ABLIM2 FBXW5 LEPROTL1 APBB2 SMARCE1 TMTC1 SPHK1 SGMS1 NDUFAF4 TBCCD1 EXT2 NCOA5 DNPEP OSBPL10 CLTCL1 PLEKHA1 ZHX3 MCTS1 DTD1 PASK RRP8 LETM2 COPS4 ANKRD39 ZNF395 RRP36 THYN1 CARD8 PXK HPF1 GFPT2 CPNE7 C5orf24 PA2G4 EML3 ZNF527 TAF1 LIG1 ATP23 ERN1 CHD2 TM9SF1 WDR33 SYBU SYNE2 EFCAB11 RTKN MCCC1 MCM10 CLEC2D SIRT3 DNAAF3 HOXA13 ZNF250 BDH1 SNX21 XPNPEP3 LRP8 TMEM258 MOAP1 MRPL40 WIPI2 ERAL1 PRDM11 RAB24 LMO1 PARD3 MPND PPM1N RUFY3 FSD1L PHF11 PEX2 MRPL24 GMFB SUPV3L1 CCDC12 BCL2L2-PABPN1 APPBP2 CAMSAP1 DCAF15 IGFLR1 ME3 YIPF1 VAMP1 GAGE2E SH3BP4 TMEM50A ST7 GPR143 PTER FRS2 CRYL1 SFXN2 ZBTB43 DNTTIP1 ID1 ZSCAN5A SDHAF2 RAVER2 ARL3 RND1 DGCR6 INTS14 ATAD2B IL1RAP EPHX1 ZNF394 SDAD1 HIVEP2 ZBTB48 RIT1 GCNT1 ALYREF ZNF266 KMT5A TRPT1 TMF1 PLA2G12A NFKBIL1 E2F7 FUT8 BRICD5 RETREG1 INPP5F BECN1 COMMD10 MSH5 ZNF248 POMZP3 POLR1C C2CD5 ANKRD18B FMNL1 ALG10B SRSF7 PPP2CA EFCAB7 PDPK1 TMCO6 MRPL1 FKBP9 WIPI1 NAP1L5 ELL3 LPCAT2 ST13 SAT2 ZKSCAN5 AGA NUDT18 GANC PRKRA TMEM52B DNAJC16 RBM7 CHD6 ZC3HC1 CLK1 LRP5 ARAP2 FUCA1 AAMDC IGF2BP3 BEND6 ZNF707 CT45A5 TMEM160 GNL1 FLOT1 NMI RPS11 MTHFSD AGAP4 TAF5L CRISPLD1 RHBDD1 KPNA4 KAT5 TAF8 VIT PCNX1 NHSL1 DCAF11 SFMBT2 ERCC6 TOLLIP PGM2L1 PTBP3 CALML4 TMCC1 C8orf76 P3H3 SPCS2 ATP5MJ RAB31 FAABTP EIF2AK3 FAM76B EXTL2 FAM220A CSRP2 GTF2E1 ZNF121 SCAI SLC20A2 RBM4 SIPA1L3 LENG9 BACE1 TSGA10 MPZL2 MATK INVS ANAPC10 ABCC10 PCGF1 TNRC6C MMP17 DNAAF10 GLRX3 OLFML1 A2M ZNF114 TRNP1 FAM76A DEDD2 SQOR TMT1A ZNF276 HACL2 MRPL55 L3HYPDH FGGY CADM1 DYNC2LI1 ENDOV SMYD3 MORN2 ETV6 ASMTL TMEM230 ZNF485 MATCAP1 OGG1 NFX1 RASA3 SH3YL1 RPL38 STING1 IFI27L2 BORCS5 RNF217 SPIN3 MRAS CRY2 LRRC14 NUDT22 S100A13 NOC4L KCTD9 KMT5B ZNF7 SPINK7 BHLHE41 DDX59 GPHRB HK1 SRI EPCAM WDFY1 TENT5A NRDE2 RNF150 KATNBL1 DLX4 GAGE2C PIP4K2B ETV1 MTNAP1 GGPS1 TSPAN31 GAGE2D UQCR10 PARP6 ATF3 PRKD1 ESD PSMG4 WDR54 POLR3G SLC25A30 CDK3 ZFYVE27 CEP63 TIMM21 WASHC5 NEK7 EIF1B SRBD1 SUPT3H NAIF1 VCPKMT ITFG2 CRLS1 C1QTNF3 UBR1 RABEP1 TMEM243 ZNF264 DPEP1 ZNF106 ARHGDIG ZCCHC8 OSGEPL1 SARM1 DNAAF4 RPP38 TOGARAM2 NOAZFP PIEZO1 ZNF510 HYAL2 CEP76 MAL2 NSUN4 RYK DDX19B SPECC1L OVGP1 KIF17 UTP15 LRTOMT FANCI OSCP1 TMEM11 ZNF84 IL15RA AIG1 REC8 HNMT SPATA2L SNX6 HDHD2 XAGE2 TEX264 ZNF319 FNIP1 RNF212 FOXP1 MKRN1 HSPBAP1 UNG ARMCX6 PACSIN2 PTRH2 NUP62CL HINFP PCOLCE2 SLC26A6 ZNF597 TMEM254 CD19 QRICH2 PGS1 ATR POMT2 TAP2 TBC1D19 LGMN NFKBIB PMS2 POLR2F SPART GAB1 ARMCX5 GADD45A ZNF253 MRPS7 TMTC4 ZFP62 SIRAL1 CLK4 SFXN1 MED28 PDE8A MBOAT1 HAGH SIAH1 CMIP SRGAP2C ZNF124 GEMIN2 NTAN1 GDPGP1 COQ5 C3orf62 CDKN2AIP LZTFL1 ATL3 NR2F1 CEP95 NTF4 GKAP1 SNRPB RAB20 RTRAF DENND3 ITGA1 SART3 ZNF532 PRTFDC1 ADAM12 CHST15 YARS1 CLSTN3 ELOVL7 NAIP PXDC1 TMEM167B NINL DOCK2 SFXN4 CYP1A1 MTIF3 LNPK RERE DZIP1L ATG4A ZNF551 NUDT2 THG1L HNRNPH2 TFB2M FGF12 SETBP1 KIF9 MREG DICER1 STARD10 NAAA CEP152 D2HGDH RNF41 NAT1 FAM216A RND3 SMAGP ZNF416 APBB1 WDR73 SKAP2 ALG10 GSTCD RNF185 FAM111A TMEM139 CCNE2 HMGCL RAMACL ARHGAP23 AGT CPQ HOMEZ BOLA2B RBM4B IMPACT DUSP5 GPCPD1 ANKS1B HUS1 NAA38 WASHC3 ARMC1 ZNF674 GRTP1 IMPA1 MAPK12 SPC25 PABPC1L KHDRBS3 TMEM67 ZNF182 EFEMP2 CCDC126 DNAJC25 ZNF232 GEMIN6 ATG4D TESC TBC1D7 ZNF689 TTC13 TMEM116 MPP3 SFXN3 ZNF664 TBC1D3B PIGH MITF
